Source: Rummagene, which extracts columns of genes from supplementary tables. Genes are given as human symbols even where the study used another organism, and not in the table's order.

Genes (646): DAZ1, UTP3, GAN, CHST9, RHBDF1, SEMA6D, SPRY1, COQ5, ZSCAN4, FRMPD2, DDX17, EIF2S2, MAPKAPK3, ARHGAP19, TMEM170B, NDFIP1, TBX22, PRKX, FAR1, DEK, NXPH1, PPP1CC, NR3C1, HOPX, ONECUT2, TCP11L1, RHOBTB1, RINT1, NOL9, IGSF3, SPG7, HOMER1, NR3C2, ARV1, PCDH12, SLC25A24, JARID2, CST9, ATG4C, SH2D6, DHX9, ARHGEF9, EFR3A, SLC37A3, PRRC1, DCUN1D1, GOSR1, EDEM3, MAGED1, PPP3R1, SLC18A2, IARS1, TMEM222, MXI1, SPOCK3, FBXO38, AADACL3, DMRT1, PRCP, ACSM3, RNF128, ARID4B, GPD2, SSH1, GYPA, MSANTD4, CUX2, SPATA13, FAM9B, LAMA1, ELAVL2, PCBP2, CCDC74B, ACTN2, MPPED2, UBA5, HNRNPUL2, TBX18, AARD, INO80D, GNA13, BCLAF1, TNRC6B, BRIP1, MEF2D, PREPL, VGLL3, NMB, CHEK1, GZF1, ZC3H12C, CNOT6L, TRIM47, FAM9A, SLC7A14, RASA1, RPF2, MEF2C, OR12D3, CALU, PTPRZ1, ZNF706, SCAF11, HMGB2, LIFR, ACE2, SP3, OTOGL, PDE4D, SGIP1, MRO, RFC3, KHDC3L, ADAMTS19, LZIC, ZNF320, LRATD2, ABL2, HYCC1, SLC30A7, TRABD2A, SNAP91, SOCS4, SLCO1A2, PRR23C, BACH2, SRI, ZNF516, RTTN, ASAP1, FGF13, TMTC4, MAML1, POU3F4, PROX1, CLOCK, UBE2O, HGF, FOXC1, SMNDC1, SPOP, NEIL2, CACNB4, SP8, CHD7, PLEKHG1, SAMD8, GFM1, GMNN, CNOT4, KCNN3, RHOT1, RND3, ZNF805, ANO5, EPS8, ARPP19, LAMP1, SGPP1, SAP18, ECHDC1, SEPHS1, UHMK1, MEI1, XIAP, UTY, GRM8, RSBN1, STIM2, ANKRD17, DNAJC3, SLAMF1, NR1H4, DDX56, FAM135A, NCAM1, PIGA, TBC1D30, MBTPS2, NSUN7, PLEKHA5, ATOSA, LDLRAD4, ASAH2B, BCL2L13, MRPS18C, DUSP16, HNRNPA1L2, UNC80, MMP8, ZIC2, RAPGEF2, RNF139, RANBP17, TLCD2, IPO5, ZNF33B, PCDH17, TLE1, NAA50, TNKS2, SENP5, GOLPH3, NDUFC1, PRAME, MSI2, ZBTB11, OXR1, PIP4K2A, PPIL4, PIEZO2, EXOC5, ZNF441, CPLX1, SNAP25, GLCE, UQCRFS1, SECISBP2, PABIR1, AKR1D1, FPR3, PFKFB2, MTF1, GHR, MGAT5, PDE6A, RFX7, SLC17A8, GSPT1, DUOX2, SCGB2A1, AKAP10, SRPRB, BLOC1S6, SEC11C, ZNF678, EPHA7, KIF3C, PDE4B, KIF4A, SUZ12, PCYT1A, BCL11B, SMC1B, CLINT1, KMT2A, GALNT3, TMEM181, NMU, AGMAT, TCHH, ZNF652, PAPOLG, RCBTB1, SH3BGRL, SNRNP70, SPOCD1, ATP6V1C1, APPL1, KBTBD8, TESK2, SLC25A53, CTDSPL2, IMMT, TBC1D3B, FAM120A, FBXO42, SUMO3, CRIM1, TMEM132D, MICU3, KRTAP13-2, TP53, MBNL3, TP53BP1, CAV1, FOXO3, TBC1D4, ZCCHC14, PRKAA2, BCL7A, ZFP36L2, EYA2, RHOH, ARMC8, CPEB2, ATAD2B, COXFA4, CCDC74A, ELK4, PTPRB, ATM, PDK3, JMJD1C, NIPBL, GPATCH2L, ILF2, CA7, TMEM239, CCT6A, ERI1, ARX, ZIC1, CALCRL, NSFL1C, NSUN4, TEX261, PPP2R2C, ELMOD1, ATXN3, YOD1, SKIC3, CXCL14, GAL3ST4, CYTH3, SND1, EPSTI1, ARHGAP12, BEND3, ENAH, XRN1, PACRGL, LUC7L2, DAZ3, NFYA, PICALM, CLEC1A, FRS3, ERLIN1, RBBP7, SKIL, TSLIG2, ZNF337, PAFAH1B1, PGR, SKIDA1, SPR, SLC22A15, MARCHF5, SPATS2L, LCK, CLDN11, TFPI, TMEM217, ABCC4, MPV17, CAPRIN1, SORCS3, BEND4, RALGAPB, RSU1, FKBP9, MTOR, PRPSAP1, PNPO, PPM1A, TMEM245, SERPINB1, ZNF474, SAP30L, FAM9C, DNAJC27, GFOD1, PPP4R2, CARF, RAB18, ARHGEF7, MSL2, TMEM68, TAOK1, RPS6KB1, PCNP, SSR1, ZNF148, CASD1, AFF4, HOXA9, ZNF609, RAB2B, CSTF2, DFFB, SOX17, UTS2B, NFKBIZ, MGAT4A, HIVEP1, UBE2W, KRT6B, TBC1D9, PCDHB5, GCNT1, IL1RAP, SYS1, STYK1, KCNJ10, NCKAP1, SERTAD2, MPRIP, PACRG, RAB30, FBLN1, GSE1, AFF3, NEUROD6, RAD50, LRRC4, RUNX1T1, TBC1D3C, CHD2, EGLN1, ZNF721, MEIS2, QKI, DNAJB14, SIRT3, HNRNPA1, ZHX1, STRN, FAM32A, PRCC, CD200, USP29, HYCC2, CCDC50, GUCA1C, KHDRBS3, PHTF2, MTRR, YPEL5, RAB14, CHMP4B, IL2RG, CRK, ZNF106, SRD5A1, HLCS, FBXL2, POLR2D, AFF2, PARP11, SNTB2, CLCN3, ZNF417, EPN2, SH3RF1, SMUG1, UPK1B, SRR, CASP3, DMRT2, PPP2R5E, TRAF6, REST, VAPA, SYT14, GJB7, SRSF7, FCHSD2, DUSP10, TLR6, RDX, POLQ, NR2C2, IL2, TOLLIP, ATP7B, SH2D4B, COL19A1, RNMT, ZNF619, TRIM33, MAPK14, ANKS1B, ZNF215, GCFC2, ZNF626, PROM2, AR, TTBK2, TBC1D3F, TXNRD1, ATG2B, S100A2, CCDC14, DMXL2, TRAM2, ZNF850, ASPH, ETS1, GABRA4, CACUL1, GCC1, DCAF10, STK3, ANKRD10, RABGAP1L, TMEM237, NRAS, EDARADD, NFAT5, CTAGE1, LY6K, CACNA1C, KPNA4, BRD10, MTA1, AKR7A2, HOOK3, NIPAL1, SLC22A3, AK4, CNIH4, GNAQ, YTHDF1, PLCXD3, MFAP3L, LUZP4, CXCL9, STAM2, LYSMD1, SUPT16H, AMFR, UBE2D3, PRUNE2, TSN, ZC3H7A, BNIP3L, FNBP1L, EPHA4, SCOC, CREBZF, RPL14, SASH1, PMEPA1, THRB, CORO2A, ETNK1, TOMM34, ELK3, ELOVL2, SMAD4, IDH1, SLC25A3, SOCS6, POLR1B, EXTL3, STRN3, TRPC3, ACSL3, PTBP3, FAM149B1, RIPK4, PPM1E, NAP1L1, TRPC5, PHC3, LMO7, ZNF675, CD300LB, ANKRD13C, DDX60L, ZNF569, MED4, CDCA7, CADM2, DNAAF19, FZD3, PLK2, KCNJ3, TAPT1, REL, EMCN, RSL1D1, PGRMC2, LPGAT1, ZNF736, WDR35, BMAL1, USP12, FAM8A1, CAPZA1, LARP7, TMX3, FMN2, SMAD2, CLDN10, DOK6, PRLR, MCM3, SRSF10, RHPN2, TMEM65, HDDC2, WBP2NL, CNOT6, C15orf40, VPS29, TBC1D3G, FSTL5, TRIM4, VAMP3, ZFR, AKAP5, ENPP1, TLDC2, PAIP2B, CUL4B, VAMP7, CD164, YDJC, RIT1, DDA1, SPRR2D, ADI1, ILRUN, CEP44, DDX21, AGAP1, BMF, RNPS1, UBE2B, GPR75, CNTN4, RAD54B, CPNE4, ARGLU1, JPH1, ABTB3, VPS37C, OAF, HMG20A, PLS3, NFRKB, CALM2, INPP5F, MORF4L2, ZNF548, C21orf91, FGF14, ELMOD2, DLX3, SPRED2, SLC12A2, PAPPA, DNM3, GOLGA4
Column: BJH-207-802-s002.xlsx-Foglio1-Table_S1_miRNA_putative_targets_predicted_by_both_TargetScan_and_miRDB

Genes (216): BEST1, RBL1, HLA-DQA2, RACGAP1, PEDS1-UBE2V1, F7, SMARCA4, YOD1, CACNG8, GPR107, SP1, EYA4, ZNF268, MYO7A, FAXDC2, MTCL3, PANK1, RIMBP2, KIAA0513, IL17D, PCYT1B, DCLK3, CMTM4, SLC10A7, OCEL1, RHCG, KCTD20, KIAA1549, ZNF578, ARMS2, KIAA0408, DNAJC11, SLC16A1, COX20, ATXN7, TXNRD1, ACVR2B, ZNF711, ELAVL1, DGKH, THAP11, GAN, PAX8, RAN, FIGNL1, FOXO1, FEZ1, CD33, RAI14, PRKCG, LMX1A, PCDH19, GK5, TMCC1, ARL8B, SLC35E1, AGTRAP, ACTRT3, HFE, HOXA2, TRPS1, CTLA4, TMEM135, APOLD1, SYNM, CPT1A, PFKFB4, TNNC1, PPP2R5D, ABCG4, SHPK, DCX, MMP19, SBNO1, RABGAP1L, PTPRD, MGAT3, ATCAY, LPAR1, KLF7, SLCO3A1, ZNF512B, ZFX, HEPHL1, CALN1, CUEDC2, ZNF197, XG, AP1G1, ZNF597, SYNPO, MCHR1, CAMKV, CAMK2G, MYOD1, MAP4K3, SETBP1, TEAD3, CRABP1, SLC35D3, VASH1, TET3, IGF1, CNTNAP5, CRTAM, ZFP91, HERC3, FAM53A, SLC25A25, BCL9, SHROOM3, LRCH1, GGT7, MAP3K9, MICALL1, CDS1, ENTREP1, LHFPL4, ARF3, S1PR4, ABL2, ELAVL2, ZBTB11, VPS37C, KCND2, MEMO1, SASS6, CASZ1, CCL7, PAFAH1B1, BASP1, PPCS, CD84, GABRB3, SMIM13, FAM131B, MIER3, SLITRK4, HOXA9, FUBP1, GPD2, OXGR1, CXXC5, SPECC1, KLF3, F13A1, CAAP1, ZNF713, NTNG1, MAFK, SOBP, UBE2I, NLRP11, AMHR2, MMS22L, PADI2, PRNP, ARL10, BUB1, PBX1, SNPH, LYNX1, DIXDC1, NAPB, UBE2V1, RNF185, STRN, SETD5, BICC1, ZC3H7B, PPP1R14C, ABHD17C, UNC5C, ZNF618, TAFA2, CACNA2D4, NIPBL, EMC10, MTMR3, ST6GAL2, AQP9, TMEM141, MIP, MMRN1, EZH1, LRRC3, USP6NL, EGR2, PHACTR2, NEK3, TMEM63A, TMEM63B, SOCS1, IKBKG, ERLIN2, PSD3, FYN, ADAMTSL1, SRF, ZNF175, OTOR, CANX, OTUD3, RNF214, CCL13, SEPTIN3, OSR2, PIGM, SLC19A3, PRDM5, MAML2, HKDC1, VDAC1, ARHGAP36, DRAM1, MCU
Column: BJH-207-802-s002.xlsx-Foglio1-Unnamed_1

Paper: PMC12436215
